Paper: PMC11535513
Gene lists read by software from the paper's tables and supplementary files (Rummagene). Names were converted to human gene symbols, whatever the organism studied; row order is not kept.

Column: 41467_2024_53689_MOESM10_ESM.xlsx-Figure_2d-Unnamed_2
Genes (8): EXOSC10 NRGN SV2A GFAP VCAM1 PDGFRB APP TREM2
